Paper: PMC12852688
Source: Rummagene, which extracts columns of genes from supplementary tables. Genes are given as human symbols even where the study used another organism, and not in the table's order.

Column: 41467_2025_67850_MOESM6_ESM.xlsx-Figure_4-Figure_4d
Genes (37): TNFSF10, CD99, CD226, PTPRM, AGRN, EGF, TNFSF14, ITGB2, NCAM1, CHDH, MIF, TNFSF13B, IL16, CD22, THBS1, TIGIT, CDH5, LTA, PTPRC, IL4, CD96, APP, SEMA3F, KIT, SELPLG, ADGRE5, TNFSF12, CD6, IL1A, PVR, PTN, TNF, CD86, CRYGC, IGF1, NPNT, ALCAM
